Paper: PMC4452922
Source: Rummagene, which extracts columns of genes from supplementary tables. Genes are given as human symbols even where the study used another organism, and not in the table's order.

Column: viruses-07-02618-s001.pdf-0-Gene_Symbol
Caption: < 0.05 was considered significant. All primers used in this study are listed in **Supplementary Table S1**  Click here for additional data file
Genes (34): ZBP1, STAT2, IFIT5, IFI27, OAS3, TLR3, IFI6, OAS2, IFIT2, RSAD2, ISG15, OAS1, IRF7, MYD88, IFNL1, ADAR, GBP1, TAP1, RIGI, IFI16, DHX58, IFIT1, MX2, IFIT3, GBP4, XAF1, OASL, IFI35, IFI44L, MX1, IFITM1, IFIH1, STAT1, IFNB1

Column: viruses-07-02618-s001.pdf-1-Unnamed_0
Caption: < 0.05 was considered significant. All primers used in this study are listed in **Supplementary Table S1**  Click here for additional data file
Genes (18): TFF3, CD55, POPDC2, ZFP57, RFX4, MUC5AC, MS4A6A, APOA5, ZG16, OR2H2, DEFB123, MUC12, MAB21L3, RNF39, GAL3ST2, CDSN, MEP1A, CSHL1

Column: viruses-07-02618.pdf-0-Unnamed_0
Genes (20): HTR3B, FOS, MYO1G, LHX5, BEST3, AEBP1, MCHR2, OR4C46, MRAP, GARIN3, TAS2R46, ZG16, LRTM2, FOSB, LBP, MS4A6A, MEP1A, TFF3, HGFAC, ZIM3

Column: viruses-07-02618.pdf-0-Unnamed_2
Genes (20): SLC24A2, CDSN, SLC6A20, CD34, ST6GALNAC1, RSAD2, MYO1G, OR8D1, RFX4, TTLL6, KSR1, RBFOX1, TFF3, IFIT3, OR7A10, MPL, OR5I1, MS4A6A, OR4K17, ZFP57

Column: viruses-07-02618.pdf-0-Unnamed_4
Genes (20): MX1, FOSB, BST2, RTP4, VPREB1, CXCL11, SAMD9, IFIT3, RSAD2, CXCL10, USP18, MX2, BATF2, OASL, IFIT1, IFI44L, RIGI, OAS2, IFIT2, OAS1

Column: viruses-07-02618.pdf-1-Gene_Symbol
Genes (22): IL21, IFNL1, IFNB1, CCL4, CTF1, TNFSF8, CXCL10, TNFSF15, CSF3R, IL10RA, IL17A, TNFSF10, CCL5, CCR4, CD274, LEPR, INHBC, CCL11, IL12RB1, CXCL11, MPL, CXCL9

Column: viruses-07-02618.pdf-2-Gene_Symbol
Genes (24): CHRNG, LEPR, TAAR8, HCRTR1, MLNR, MC3R, SSTR2, CGA, GHRHR, MCHR2, CHRNB1, CNR2, HTR1A, HTR1B, VIP, CCKAR, NTSR1, GABRA1, OPRM1, NPB, P2RY13, HRH2, MC2R, GRM7
